Source: Rummagene, which extracts columns of genes from supplementary tables. Genes are given as human symbols even where the study used another organism, and not in the table's order.

Genes (8): C9 C12orf57 C5 C7 C2 C4A C3 C6
Column: Table_3.XLSX-sheet_1-Table_S4_Animal_food_and_water_intake
Caption: majority of the differentially accumulated compounds identified via database were related to phenylpropanoid pathway (**Supplementary Table 3**)  Click here for additional data file

Paper: PMC7874058
